Paper: PMC3792400
Gene lists read by software from the paper's tables and supplementary files (Rummagene). Names were converted to human gene symbols, whatever the organism studied; row order is not kept.

Column: v1.xml-Table_1-GENE_SYMBOL
Genes (6): MMP9 MMP7 COL1A2 COL1A1 COL3A1 COL4A1
